Paper: PMC12606768
Source: Rummagene, which extracts columns of genes from supplementary tables. Genes are given as human symbols even where the study used another organism, and not in the table's order.

Column: cancers-17-03461.nxml-Table_1-Gene
Genes (23): APC ATM AXIN2 BMPR1A BRCA2 CHEK2 EPCAM GREM1 MLH1 MSH2 MSH3 MSH6 MUTYH NTHL1 PMS2 POLD1 POLE PTEN RNF43 RPS20 SMAD4 STK11 TP53
